Paper: PMC7227195
Gene lists read by software from the paper's tables and supplementary files (Rummagene). Names were converted to human gene symbols, whatever the organism studied; row order is not kept.

Column: 12967_2020_Article_2359.nxml--GENE
Caption: and calculated using the comparative 2−ΔΔCt method. The primer sequences are listed in Table **1**  The primer sequence used in RNA based PCRSOX2CD133GAPDHCDK4CDK6CYCLIND1EZH2KDM6AKDM6B
Genes (8): CDK4 CDK6 EZH2 GAPDH KDM6A KDM6B PROM1 SOX2
